Paper: PMC3634576
Gene lists read by software from the paper's tables and supplementary files (Rummagene). Names were converted to human gene symbols, whatever the organism studied; row order is not kept.

Column: v1.xml-Table_1-Unnamed_15
Genes (12): CHAC2, CHSY3, KIF13B, LIG4, NMNAT3, NR4A2, PDE4B, PDPN, PTGS1, SOHLH2, TPK1, ZNF438

Column: v1.xml-Table_1-Unnamed_18
Genes (13): AKR1D1, DAOA, EDEM1, GANAB, IKZF1, LRFN5, LRMDA, MGAM, PTGDR, RAG2, SCARB1, SIK1, SIRPB2
